Paper: PMC9675455
Source: Rummagene, which extracts columns of genes from supplementary tables. Genes are given as human symbols even where the study used another organism, and not in the table's order.

Column: jciinsight-7-162939-s062.xlsx-Sheet1-Gene_Name
Caption: Supplemental table 5
Genes (13): TFRC, USF2, HBG1, UBE2O, SERP1, EBF1, HBG2, DCAF8, PLAGL2, SOCS3, HBD, MGMT, HBB
